Paper: PMC5899968
Gene lists read by software from the paper's tables and supplementary files (Rummagene). Names were converted to human gene symbols, whatever the organism studied; row order is not kept.

Column: 40510_2018_Article_208.nxml--Target
Caption: sequences, melting temperature, product size, and gene bank accession number are shown in Table **1**  The primer sequences, melting temperature, their respective product size, and gene bank accession numberRANKLReverse:5′-ttcgtgctccctcctttcatc-3′RANKReverse:5′-acgtagaccacgatgatgtcgc-3′OPGReverse:5′-gctggaaagtttgctcttgcg-3′RUNX2Reverse:5′-tccaccaccctgttgctgta-3′GAPDH
Genes (5): GAPDH, RUNX2, TNFRSF11A, TNFRSF11B, TNFSF11
